Source: Rummagene, which extracts columns of genes from supplementary tables. Genes are given as human symbols even where the study used another organism, and not in the table's order.

Genes (14): IL6 ELOVL4 CXCL10 ALOXE3 IL1B GAPDH ALOX12B CERS3 FAS TGM1 CXCR3 NIPAL4 TFAM PNPLA1
Column: sciadv.abn9299_sm.pdf-13-Unnamed_0

Paper: PMC10848961
